Paper: PMC10790437
Gene lists read by software from the paper's tables and supplementary files (Rummagene). Names were converted to human gene symbols, whatever the organism studied; row order is not kept.

Column: 13578_2023_1190_MOESM1_ESM.pdf-10-Unnamed_0
Genes (6): AKT1, ATXN1, CRKL, CSNK1E, GAB1, NF2
